Paper: PMC8799208
Gene lists read by software from the paper's tables and supplementary files (Rummagene). Names were converted to human gene symbols, whatever the organism studied; row order is not kept.

Column: tcr-09-08-4739.nxml--Name
Caption: degree and included CDK1, CDC20, CCNB1, CCNB2, CCNA2, BUB1, KNG1, PLK1, AURKB, and CDCA8 (**Table 1**)  The top 10 mRNAs with scoringCDK1CDC20CCNB1CCNB2CCNA2BUB1KNG1PLK1AURKBCDCA8
Genes (10): AURKB BUB1 CCNA2 CCNB1 CCNB2 CDC20 CDCA8 CDK1 KNG1 PLK1
